Gene lists read by software from the paper's tables and supplementary files (Rummagene). Names were converted to human gene symbols, whatever the organism studied; row order is not kept.

Genes (532): RPS18, ELOB, MCL1, CLDN4, RPL13, CDA, MRPL51, CCNB1, FABP5, SLC25A6, UPF2, SERINC2, DSC2, HERPUD1, IMPDH2, RPL3, TRABD2A, NDUFAB1, CAMK2N1, BTG2, ANXA2, TESC, DDIT4, CPE, INSIG1, PTGES3, ID3, HLA-C, SNRPG, ZFP36, RASD1, LMNA, ADIRF, TNFRSF11B, RAP2B, ANKRD36C, HPCAL1, PEBP1, RPS15, MLEC, CCN1, RBCK1, EBP, HSPA1A, SSR2, GSN, PTMA, RSRP1, CFDP1, B2M, ANXA3, RPL38, KLF4, MT-CO3, ASS1, HMGCS2, CXCL3, RPS21, CEBPD, HSPB1, RPL27A, H2AZ2, RPL21, PLEKHB1, SON, SELENBP1, PLAC8, RAB11FIP1, EDN1, CYP3A5, F3, SPINK4, SERTAD1, SNRPD1, IFRD1, FTH1, RPA3, ENTPD8, TRIB1, BIRC5, VAMP8, RPS28, SLPI, MAD2L1, LYZ, IGFBP2, LGALS4, HMGB3, DUSP4, ID1, GGCT, SLC26A3, TNFRSF12A, RPL36A, DNAJA4, FOXP1, SLC40A1, KLK11, SMIM22, TSPAN1, CREB3L1, SFN, REP15, WFDC2, RPL41, ANO9, FCGRT, CCNB2, TRIB3, NDRG1, DNMT1, ATP5F1D, RPS4Y1, EPHB2, VSIG2, TPX2, MUC5B, FOSB, ISG20, TK1, RPL37A, MALL, GPX2, GPRC5A, CXCL2, SCNN1A, CEACAM5, S100A10, IFI6, RPL29, TSPAN3, CENPN, PPDPF, ELAPOR1, ANXA13, HSP90AA1, UBE2T, ELF3, MISP, RPL31, S100A11, CKS1B, RSBN1L, AGR3, FAM3D, TRIM31, GPA33, KRT18, PLAAT3, BCL2L1, CSKMT, SLC25A5, SNRPD2, ATP5MC3, ATP1B1, DYNC2I2, DUSP1, H3-3B, JUNB, PGK1, LSM3, MT2A, HSP90AB1, AQP5, SPDEF, PDZK1IP1, LSM5, LGALS3, AQP3, PI3, PET100, DEK, LSM4, REX1BD, GLUL, ARLN, RAN, ITLN1, CDHR5, CXCL16, HMGN2, PLK1, BAG3, RPS24, CACYBP, ARGLU1, RASSF6, H2AZ1, NCOA7, CLCA1, ETS2, SIVA1, MICOS13, PAICS, REG4, CSTB, DUOX2, HSPE1, SNRPF, HMGB2, S100A14, EPHA2, ATP5F1E, EEF1D, RPL32, NDUFS7, HOOK2, SDC4, ATP5ME, MUC12, CCL20, RNF43, MYC, S100A6, CLIC3, KLF10, TPM1, NBEAL1, BIRC3, MPHOSPH8, CDC37, MUC13, RHOB, OLFM4, C19orf33, TFF2, CCN2, CYSTM1, RPS29, EIF3E, SERPINB1, KRT23, SOX4, SELENOM, HSPD1, PTTG1, CENPM, FGGY, HMGB1, COXFA4L2, RHOF, NUSAP1, ATF3, FOS, CXCL1, LY6E, MLXIP, KRT8, FXYD3, HNRNPA3, TUBB, PCNA, SEC11C, DYNC2I1, HLA-DRA, CCDC34, HSPA1B, DTYMK, TUBA1C, MT-ND1, EIF3D, STARD10, QTRT1, COXFA4L3, C12orf57, ZFAND2A, CXCL8, KNOP1, COX6B1, TMEM54, CD63, GAS6, HES6, FXYD5, TFF3, RPS15A, GADD45B, TPD52, RPL37, B3GNT7, PRSS3, HSPH1, PPP1R15A, CENPW, CDK1, ZFP36L2, RPS12, S100A16, EMP1, ODC1, PRAC1, KLK6, ERO1A, SRI, HEPACAM2, CES2, TOP2A, NDUFB7, DDX5, TM4SF1, TMBIM1, BAG1, EREG, MYBL2, PA2G4, CEACAM7, SLC16A3, TMEM106C, HLA-A, NFKBIA, DNAJB1, UBA52, LCN2, CEACAM6, GFUS, SMIM31, KLK1, TINAGL1, RPL7, RPS19, MARCKSL1, SH3BGRL3, RHOC, S100A2, SCD, EGR1, S100P, GAL, HMGN1, RPL35A, AGR2, JUN, CKB, TPSG1, PCLAF, MED29, SERPINH1, GDF15, IL32, REG1A, CDC20, DUT, RPLP2, TSPAN13, ACTB, TCF25, GADD45GIP1, IER2, LDHB, RANBP1, IFITM3, DUSP2, RPS11, TACSTD2, LMO7, HEXIM1, TUBA1A, RRBP1, FABP1, S100A4, AOC1, UBE2C, RNF213, PKM, CXCL14, RAB13, LEFTY1, GOLIM4, PCK1, DUSP5, PMEPA1, MYADM, RPL18A, HNRNPA2B1, FABP2, MGLL, CLDN3, KRT19, PHF14, TIMP1, N4BP2L2, FCGBP, SAT1, SUCLG1, C1orf35, MT-ND3, LAMB3, SELENOP, PIGR, ASRGL1, SMIM14, IDH2, MDK, LUC7L3, HSPA8, TCIM, CD47, IER3, PKIB, IL13RA1, PERP, KPNA2, FOXA3, GINS2, PRDX5, CDKN3, GMDS, RRM2, UBE2S, DNAJA1, GUCA2A, HLA-B, AREG, MYL6, RPS27, RPL36, JCHAIN, H1-2, DHFR, NPDC1, RPL28, RND3, KLK10, CCND1, PSMA7, LAMC2, STMN1, ITM2C, ZC3H12A, RPL35, ASCL2, FERMT1, HLA-DRB1, CLDN7, TYMS, RPL30, RPL13A, ID2, AHI1, AGPAT2, KRT7, TSC22D1, TFF1, KLK12, SMC4, NUCKS1, EBPL, SDCBP2, XBP1, SLC44A4, SERPINA1, ATP5MC1, MMP7, CCND2, CKS2, MCM7, TOMM40, FGFBP1, CLTB, NPW, PPP1R10, LDHA, RAP1GAP, BCAS1, TMSB4X, PLCG2, UBB, ST6GALNAC1, SOD2, PHLDA1, PRSS22, PRC1, SNRPB, SLC6A8, MRPL18, KRT17, HES1, PRAP1, MKI67, HRCT1, CD55, H4C3, SRSF3, SRSF7, PHLDA2, NUPR1, FBXO32, TPM4, NDUFA13, RPL12, ZWINT, NME1, ZFP36L1, MGST1, FHL2, PCSK1, KRT20, ANP32B, SELENOK, CMIP, RAD21, ARL6IP1, B3GNT5, CD59, CD74, MAL2, CENPF, PHGR1, HBEGF, SPINT2, PRDX2, RPL26, CEACAM1, LRRC26, CLDN23, UBC, TUBA1B, SET, ANXA1, ISG15, KLF6, MT1E, GPR15LG, YME1L1, SLC2A1, EIF3L, ROMO1, IFI27, SLC12A2, GJB3, BST2, PLAUR
Column: DataSheet1.csv--gene

Genes (462): DNAJB4, IGFL1, C6orf15, MT1X, LYZ, TRIB3, FAM25A, GADD45B, HMGCS1, MT2A, TNFRSF11B, PMP22, CD109, S100A7, FGB, OLFM4, IFIT2, KRT13, SPP1, FN1, DMBT1, IL36G, CLDN18, NR0B2, CLCA4, CCL2, RARRES1, EREG, H1-2, H1-0, SRGN, NMU, TGFB2, COXFA4L2, KLK6, JCHAIN, TAGLN, GAST, REG4, BIRC3, S100A4, CSF2, MUC5AC, TUBA1A, HOXB8, PLAC8, DHRS9, KLK5, LMTK3, CA2, SLC40A1, UPK2, SPRR2D, CLIC3, GP2, RASL11A, FDFT1, CXCL8, S100P, MUC1, LYPD8, TM4SF4, RGS2, HILPDA, DEFB4A, COMP, CXCL2, PDZK1IP1, CDKN2A, HLA-DQA2, IGFBP1, PRSS2, APOL1, VIM, C16orf54, SLPI, IFNL2, FGF19, RNF186, LYNX1, HES1, BST2, TIMP2, MARCO, CKB, DUSP4, PRSS56, PSAT1, REG1B, HBA1, VNN1, LTB, REN, PLCG2, LGALS2, CCL26, UPP1, ITLN2, WFDC2, KLK1, REG3G, MZB1, SLC26A2, HLA-DPA1, MT1E, SAA2, S100A8, RBP1, HMOX1, TIMP1, C4BPB, LY6D, ECM1, BAG3, BNIP3, SPIB, DEFA5, FBXO2, CRIP2, FGGY, RPS4Y1, SPRR2A, HLA-DPB1, MT1A, JSRP1, PDGFRA, CLCA1, S100A9, ERO1A, PHGDH, NOS2, SPINK4, TNNT1, NNMT, KLK11, CSTA, CPE, AKR1B10, MXRA5, C20orf204, GDF15, CA9, SAA1, ICAM1, UBD, KLK10, PLIN2, IFIT1, WARS1, C3, SERPINE1, ALDH1A1, ARHGDIG, GREM1, TFF1, LRRTM1, PAEP, L1TD1, ITLN1, SCD, IFI6, KRT23, CA4, IL32, CXCL3, ISG20, MT1H, DDIT3, SPON2, SQLE, CTH, KRTAP3-1, CLDN10, DUOXA2, PSCA, LCN15, PIGR, VSIG2, DUOX2, MAFB, MYL9, ANXA1, CXCL13, BAMBI, G0S2, CAVIN3, PTGS2, CES1, CTSE, PDK4, SLC26A3, CCL4, RAMP1, TYW5, PRSS22, TUBB2B, HSPA1B, MMP1, TNC, GADD45G, MYBPC2, DHRS2, HSPA1A, AKAP12, ING1, TCN1, RSAD2, TREML2, PTGDS, SOCS2, PCSK1N, PLA2G2F, MSLN, CCN2, FOXC2, ZFAND2A, FXYD3, ARL4D, CCL25, KRT7, PPBP, SERPINB4, PLAT, AQP5, NDRG1, UBE2C, TIMP3, KRT86, KRT20, KRTAP2-3, PRSS1, EDN1, CST6, AKR1C2, KLK12, AQP8, IFNL1, GCNT3, CRCT1, RGS16, SERPINB3, COXFA4L3, ISG15, NPTX2, LAMC2, REP15, RCAN1, IL17C, TFF3, DKK1, CST1, TCIM, TFF2, WIF1, DUSP2, AREG, PKIB, S100A2, PCK1, CEACAM1, CCL3L3, UGT2B17, CA1, CXCL10, TNFAIP3, CDA, SLC6A8, ASPRV1, ZG16B, MUCL1, DDIT4, CEACAM7, PTTG1, MS4A12, ZNF165, HEPHL1, SLC6A14, C11orf96, IFIT3, KRT17, LGALS1, FSIP1, TOX3, KRT6A, CXCL17, CXCL14, RGMB, AK8, RARRES2, CA7, CD70, EPHB6, IGF2, CD59, SMOC2, FSTL3, CSF3, SELENOP, MT1M, ADH1C, PRR9, AKR1C1, RASD1, FGFBP1, DEFA6, EGR4, SPINK1, ANXA13, NUPR1, ID2, IGFBP3, ADIRF, PCCA, NXPH4, ANKRD37, CXCL6, NXPE4, SPINK5, FCGBP, KCNC2, FADS2, IDO1, CSTB, IFI44L, ID3, PI3, IL13RA2, LCN2, CST7, MSMO1, HSPB3, KLF2, SDCBP2, CCDC80, HEPACAM2, INSL5, ID1, RND2, APCDD1, NOTUM, MVD, COL9A3, AKR1C3, PTPRO, RBP4, ANGPTL4, IFNG, MX1, IL1B, SULT1C4, CCL20, HMGCS2, SOD3, KRT6B, SERPINB7, PRSS33, PEG10, RBP2, AGR2, IL1RN, SELENBP1, A2ML1, RAB20, CRYAB, FABP3, PLAAT4, MUC6, APOL2, SPRR1B, KLK7, EGLN3, CAV2, CXCL5, CCL3, TPM2, REG1A, CLDN2, ANGPT2, MT1G, FGF20, CALB1, LEFTY1, FOS, RRAD, NCCRP1, EDN2, ALDOB, CXCL1, CCL5, TSPAN1, REG3A, NRN1, IRS2, CD55, HSPB1, PLAU, RGCC, TGM2, NPW, LYVE1, CCL4L2, ACSS2, DEPP1, MMP10, ANPEP, TACSTD2, HLA-DRA, INSIG1, PRSS23, ZG16, MSMB, B3GNT7, IGFL2, MUC5B, MAGEA3, F3, GPX3, MMP7, EBP, GUCA2B, TPPP3, SERPINB5, CCN1, KRT75, HLA-DRB1, SERPINA1, C17orf78, CDC42EP5, HSPA6, SLC14A1, CCK, PLA2G2A, ACHE, HLA-DRB5, CD74, ID4, HLA-DQA1, MROH8, ACAT2, SPRR2E, TYMP, PCP4, HSPA2, FDPS, TM4SF20, CXCL11, CD79A, HBA2, NKD1, FABP1, GUCA2A, UPK3A, SNCG, WFDC3, CLU, AQP3, SPRR3, SERPINH1, ASS1, SDR16C5, KRT16, IGFBP6
Column: DataSheet2.csv--Unnamed_0; DataSheet2.csv--features

Genes (44): KRT23, MMP7, TACSTD2, CXCL1, BIRC3, KRT7, IL32, S100P, KLK6, F3, ASS1, ANXA1, EDN1, CD74, SCD, CXCL14, PRSS22, TRIB3, KLK10, BST2, KRT17, PI3, S100A4, AREG, CSTB, HLA-DRB1, HLA-DRA, LAMC2, PDZK1IP1, S100A2, CD59, ERO1A, CXCL8, FGFBP1, INSIG1, CXCL3, CCL20, ISG15, CXCL2, SLPI, IFI6, LCN2, TIMP1, CD55
Column: Table1.docx-0-Unnamed_0

Paper: PMC12130013
